Paper: PMC12051322
Gene lists read by software from the paper's tables and supplementary files (Rummagene). Names were converted to human gene symbols, whatever the organism studied; row order is not kept.

Column: 13287_2025_4314_MOESM1_ESM.pdf-2-Primary_antibody
Genes (19): TUBB3 FASN PDX1 INSR NKX6-1 MAPK8 SST INS AKT1 VIM STAT1 ALB TXNIP GCG SOX17 HNF4A NANOG AFP CD36

Column: 13287_2025_4314_MOESM3_ESM.xlsx-Venn_Diagrams-DOWNregulated_TG_vs_DMSO
Genes (135): MAGEB3 TRIM34 C15orf62 NDNF AMDHD2 TGFBR3 EFCAB12 CLUH FAM89A RAB3A CD164L2 FAM135B TACSTD2 ZFP92 GNPTAB WDR90 ADCY10 ASB16 QSOX1 UBXN10 DMBX1 NUP210 HEY1 MACC1 PLPPR3 MC5R SMAD6 MT2A SLC34A3 MRAS TXNDC2 SLC46A1 FRK ALK LCP2 SPACA6 ZDHHC14 KLHL17 HAS2 NEURL1B DLEU7 FAM124B TEX15 CSPG4 ZBTB7A FBXL22 ISLR S1PR1 RGS19 CDH9 CER1 SLC22A3 ARSL MT-ND6 SARM1 PCDHB13 LRRC17 PHOX2A GRM3 ITPRIP TMEM51 CHST13 PIF1 POSTN MROH6 CD93 TMEM86B MYORG OR2H2 L1CAM CHRDL1 ADCYAP1R1 TLR2 AGRN ADAMTS2 KCNJ15 OSR2 CRYBB3 LDLRAD4 GPC2 ARRDC2 CCDC78 GSTM3 NHLRC4 SRPX KCNQ5 GJA1 TEX35 PRR36 NGB MEGF6 FTCD MT-ND5 EIF4E1B PBXIP1 SCN4B TTPA GAS2L2 LRRN2 DGAT2 LRRC45 PCDHB9 GPR157 HHLA1 NPTXR TNMD BRAT1 GPR20 ARHGEF4 PON1 CXCR4 GPRC6A SAMD10 TNFRSF11A RGS4 SLC22A7 BCL6B ARSA ADIRF CTXN1 TMEM132C MEX3B PGCKA1 SIM1 SIRPA ARVCF ADGRD2 AQP1 GPER1 INTS1 CYP2D7 CCL22 CD247 FGF6 OR52A1

Column: 13287_2025_4314_MOESM3_ESM.xlsx-Venn_Diagrams-Unnamed_1
Genes (493): LAMA1 SEMA4F GYS1 ESYT3 SLC6A16 ACTG1 WDR6 HEG1 ST14 SPATA31E1 IL20RA C21orf58 MAGEE1 TSSK2 INTS5 MAST3 MAT2A TMEM158 C14orf132 FNDC7 EID1 GJA4 RRM2 TMEM74 STUM TTLL12 GRAMD4 F2R RHBDF2 PWWP3A DPPA3 SAPCD2 CAPN15 B3GNT7 SLC61A1 LDOC1 SLC22A23 NOTCH3 C1QTNF2 LINC02210-CRHR1 SEMA6C CACNG4 ERCC6L TUBB NSMF NREP PRDM14 NECTIN1 SLA LDLRAD2 GALNT7 C10orf105 KCNRG TFRC CD101 TEK PARD6G ACMSD DRAXIN EEPD1 CHRNA5 SEMA4C EIF4E2 PIK3AP1 PCDHB16 FAM117B PCGF3 SALL2 AMH CALHM5 NRM PRIMA1 ST3GAL4 ZFTA NPTX2 PCDHB12 LRFN4 SPATA13 EVA1C SPTBN5 SLC22A1 INSR SLC12A1 KIT FAM111B PPP2R3A ERBB2 GLP1R ADAMTS7 COL5A1 AVPR2 KMO SH3TC2 SLC6A6 NALCN GABRA1 EVPL SLC35E4 TNFRSF21 ETS1 HS3ST2 RTL8C LRRC20 PCYOX1 STAB2 C1orf174 HAPLN1 MPP3 EPHB2 GUCY1B1 MGAT5 IGSF3 ANKRD13B DISP3 SLC38A4 HAPLN4 XXYLT1 C2orf72 SPATA31C2 C16orf54 SNN HYAL2 TNFRSF11B POU2F3 HSPG2 APLNR PPFIA4 CARD14 CHST6 CSTF3 AMER2 TIMP2 BCHE TTI1 KCNE4 CIMIP2A CHST4 TMEM131L BTBD17 FAM229A QRICH2 ENC1 LETM1 CDHR2 HSPA8 S1PR3 TMEM109 RALGDS SPATA31C1 AOC3 HPS6 ZDHHC11 PLEKHO1 OPN3 LMO3 CLPTM1 SLC19A3 KRTAP13-4 NTM SCARA3 GEMIN4 TMEM132A TMEM169 ADAM23 TSPAN11 ANGPTL2 COA3 CYP2B6 NOS2 FRMD8 SCN5A PON2 FGF4 CEMIP2 NOXO1 EFNB3 CST1 VWA2 HSPA1A AMER1 CA12 CTSK ZFP36L2 VAT1L EFS OLFM3 MMACHC VSNL1 LCN10 TUB CIPC FOXA2 LDLRAP1 INTS9 LRRC15 SOX8 AKAP1 KCNH4 ADAM19 SOSTDC1 DNAJA1 MAGI2 TMEM201 EPPK1 FRMPD1 TM4SF18 NELL2 KBTBD4 ZBTB33 ATP1A2 HESX1 AMIGO2 AOC1 GDF3 TM4SF1 ZNF618 ZBTB45 ARHGEF5 NOSTRIN TERT CCNB1 CILP2 PDE4B ZNF883 SRY DUSP18 PTPRS CCNJL GIMAP4 EFNA2 JRK SEC14L5 ANKLE1 STARD9 PHETA1 ID1 MIEN1 FBN3 MYLK CMKLR2 CSPG5 KCNS3 HSD11B2 RGS14 LGI2 ERG TMEM177 PSD3 ZNF407 NTS LSM3 FAM20C KANK2 ZBTB8B LDB2 PET100 PPIF TSPAN14 SLC5A3 PCOLCE2 LGALS3BP LRFN3 LRRC3B HSPA1B GASK1A TRIM38 GPRIN1 CDK5R1 ZNF878 RAPGEFL1 SEMA7A IGSF8 BICD2 MAPKBP1 TNFRSF1B SPATA33 NOD2 LRP3 COLGALT1 SBK1 COL26A1 ZNF71 STEAP3 SLFNL1 CAMKK2 IKZF3 ENG ST6GAL2 OLFML2B PMEPA1 IL17RD FAM114A1 EDN3 PTAFR ANO7 OLFML3 CBX2 ZNF341 BLACAT1 SPTBN2 CEMP1 RBM12 LRG1 TSSK3 POU3F4 PFKFB3 NXPH3 CLC GPR161 SLITRK1 FBLN2 HSPE1 LEFTY1 HPDL SLC25A34 TIPE1 BTN3A2 SUPT20HL2 CCDC9B IGSF9 CHRNB4 TLR3 PIP5K1C CPAMD8 MINPP1 EFR3B GNAZ PRRT3 S100A4 TRABD2B MAPK15 SH3PXD2B NXPH2 ST6GAL1 ARHGDIA B4GAT1 ARSI TAGLN3 FZD4 NRBP2 RIN3 SLC38A12 CD40 ABCC5 RTN4R CD1C SLC29A3 NASP HTRA3 CNNM4 VASH2 PRSS35 NBEAL2 MYCN PODXL2 SLC12A7 ANKRD9 BTN3A1 B3GLCT LRRC8A CX3CL1 ADM5 COL8A2 ERVMER34-1 TBC1D16 B4GALNT4 BRI3BP ABCA2 SLCO4A1 GJC1 GEMIN6 SERPINA11 SACK1D NETO2 NFYA DCAF12L1 LEFTY2 SLC2A4 LRPAP1 BSND GPRIN3 C1GALT1C1 LPCAT1 CD83 MRGPRF PLAT TMEM14A EMILIN3 NCS1 FAM43B LRRC55 PRELP HSPA2 MBOAT7 CALN1 ADAM33 ANKS4B KCNJ14 ST6GALNAC2 SLC25A53 CCDC177 CCDC17 TUBB4B PRSS23 CELSR2 ADGRA3 EEIG1 FUT2 KCNJ12 ZNF668 KIRREL1 DDIT4L RAB29 SLC6A19 PCDHB2 ESRRG PCDHB3 SYNGR1 FAM78A TINAGL1 GAS2L1 PELI3 HTR1A SLC39A10 SLC9A3 NANOGP8 CLDN6 GBGT1 MTCL2 SH2B1 KCNK2 LRRC3 COX6B1 SLC52A3 KBTBD11 LRFN1 TNFRSF13C TENT5C ASXL1 VWA1 OSGEPL1 SDC1 MARVELD3 PCED1B TRIL ADORA1 PLAUR ARRB1 FAM217B LRRC38 PRDX1 ANGPT1 B3GNT3 COLEC12 FEZF1 MEGF8 LPIN3 CCNF GRM2 FGFBP3 DOCK10 TMT1A RGS12 LPAR3 TNFRSF8 GAL3ST3 LRRTM3 GJA5 LEMD1 CMTM1 PROKR2 RAB42 PPARA KIAA1549L GSDMB LHFPL4 CCDC87 NDN DPYSL5 ADAMTS12 IDO1 LRRN3 JCAD SEPTIN3 PTGES C11orf42 PRRT2 FABP5 GM2A FAT2 UNC119 MEX3D IQSEC2

Column: 13287_2025_4314_MOESM3_ESM.xlsx-Venn_Diagrams-Unnamed_2
Genes (123): PXMP2 ISM1 NDP PRDM10 KRT8 LYVE1 B3GNT8 CDH5 CIITA PMEL ALDH1B1 CORO2B TPST2 SPATA21 NKRF MED11 GARIN1B PDZRN3 FGF22 SACS ASPRV1 ZSCAN9 DFFB PCDHB5 TNFSF15 RNF24 MGAT4A TMTC4 FAM89B HIGD1B ASB13 FCGBP FZD2 SLC35A4 IFIT1 TMC1 EPHA7 DEXI NFS1 CDK1 CD9 ABI3BP SLC7A8 CCDC32 RBBP8NL UBAP2L CLP1 ZNF343 HDHD3 ADGRG5 POLR1G SLC1A3 PUS7 ZNF629 ZNF784 ENPP6 MAP1S VSIG10L AHSG DRC3 ZDHHC8 SBSPON RCC1 CPNE7 MAML2 HSBP1L1 AOC2 NUP62 WDR81 TRPV1 B3GAT3 SLC17A8 SH2B2 ACYP1 MARCKSL1 SHISA2 TNFAIP8 EVPLL AR SPIN2A ZFHX2 LARS2 UQCC1 GART SLC35G1 ANKH PANK4 TSNARE1 PCLAF CAMSAP3 TRMT10C QRFPR UCP3 CAND2 SLC22A16 IL1RAP ZNF74 RAC2 PDXP ICOSLG DDX23 CHDH CYYR1 GMEB1 SAMSN1 TMEM213 KIAA1549 C1orf216 SIPA1L3 ZBED1 ATP5MC1 NRTN DRICH1 MEN1 TMEM119 LYPD6 DIDO1 TRPC4 MYO18B PRMT2IP OPCML DAW1 GRK5

Column: 13287_2025_4314_MOESM3_ESM.xlsx-Venn_Diagrams-Upregulated_TG_vs_DMSO
Genes (150): GOLGA7B FAM240A ALOXE3 RLBP1 POLR3C STX5 ZNF540 MYL10 ZNG1C CSTA PRSS48 ESAM WDR25 SUN3 TFE3 CHODL MVK GOPC CCN6 IL6 NEXN LTK RBM11 CRB3 LHX3 SFTA2 CD80 WFDC3 SPAG6 SOX15 ALB FSIP2 MYO5B DBH POLK NKX2-5 SP5 AAK1 TFAP2E LZTFL1 CPNE9 TAF7L SMCO2 CGRRF1 EFCAB13 AREG FRY FBXO8 WDR31 RNF19B RUBCNL BRAF SBDS ZCWPW2 KRTAP5-1 PDCL2 RCOR2 RRH HCN1 ADRA1B HLA-DQB2 PABPC1L2B FGF10 GOLGA5 PROX1 NOTO PLCZ1 TMEM263 VWA3B IQCN CIDEC SERPINB3 ZNF460 GPRC5A TEX26 C11orf96 SERPINF2 H4C15 GOLGA6B ANK1 SULT1E1 DRC7 LIPH ZBTB20 OSGIN1 ETV2 NTRK1 MCEMP1 MED13L GOLPH3L OLAH SRGAP2C ANKRD22 MAP1A CNR1 FBLN7 CASP10 KLK13 PKD2L2 STX11 FNDC3A KATNA1 LYPLAL1 RORC IFT46 ZNF583 CFAP54 CIDEA INVS FCRLB RRAD KCNH8 PGM3 CLDN9 H3C8 RP9 MARCHF9 EFNA1 AKTIP TWIST1 ZNF703 C10orf143 RYR1 TAS2R31 SULF1 MIDEAS TUBB8 MBNL2 LSMEM1 KCNA1 KCNH1 RAB27A ANKRD20A1 FBXO16 UTRN PLPP5 CAGE1 ESPN PAX7 YAF2 LMCD1 CHRNA1 NKX6-1 TBC1D19 SRMS ACVR1C ANKRD37 NR4A3 VIPAS39 SMN1

Column: 13287_2025_4314_MOESM3_ESM.xlsx-Venn_Diagrams-Unnamed_4
Genes (1040): H2BC5 CLCNKA VEGFA CSMD1 DDIT4 RDH8 SEC24A GPR39 STYK1 TRPV6 CDKN1B EFNB2 KLF7 PTPRN OR13J1 TNFRSF10B TLE6 SLC6A12 SLC52A1 MYH7B RNF113A RAB37 SPATA17 FST SPRYD7 CYTIP ZNF165 HNF4A SPX ADGRG1 FLNC ZNF697 ZNF442 LARP1B CPLX2 ZBTB8A SLC33A1 SGCG PEX11G PHLDA3 IL15RA UNC80 MAP1B ASNS KRTAP9-9 MCEE ATP4B DCDC2 PRSS16 NR3C2 APOL6 CDK20 CEP120 GPR62 TMEM190 SPSB2 SHBG MCOLN3 NPY5R NTN1 CDKN1A IGFBP5 ULBP2 IFI16 PNMA5 TAC4 BMAL1 IFRD1 TOM1L2 CEBPG WNT5B CELF3 NIBAN1 MOS BHLHE40 PABPC1L2A AKR1E2 SNAPC1 FAM227A EGR1 ACTA1 VSX1 C1orf226 TSLP H2BC8 ZBED3 GRIN2D CUZD1 GOLGA6L2 LPXN HMOX1 DYNC1I1 TLE2 ARMCX3 SHD PAX5 C4orf50 RGPD3 CPT1A IRF8 H4C9 FKBP14 SERPINE1 EML2 PNRC1 MAEL AKIP1 SMARCA2 ATOSA MOK SYBU NRP1 KCNH2 ZDBF2 IL7 HAX1 ZNF674 GRK1 WNT3 MED10 SDSL FAM24B RIPOR1 YY2 SELENOS TUBE1 SHANK1 CACNG6 APELA UBE2J1 F7 SLC6A4 NEK7 CRYAB KCTD16 FBXW4 F2RL2 CFAP300 DGKI GFRA1 EN1 CCDC68 IL16 CCDC7 COL20A1 ENTREP1 ZNF441 PRR15 CHRNA4 LGALS12 TFEB PCLO FNDC3B TRIM67 ITK PEX5L LYPD1 TSEN15 ZNF365 WWTR1 LIPG ZFP36 XBP1 CFAP53 SLC16A6 PJA2 BNIP1 ZNF385D LYSMD3 FCRLA CDH15 FOXL2NB NPTX1 ULK4 ZC3H6 H4C14 MBTPS2 DSG3 ZNF433 LNX1 DACT3 CBX4 UBE2QL1 ETV3L GNG8 MPO LPAR1 RASA4 DUSP10 REEP4 FAM178B CRHBP RNASE4 MTDH MYBPC2 USP25 SPOCK2 GRM8 LONRF2 CALCRL CYP1A1 OLIG3 GYG1 TMEM125 PGAM2 GALR2 H4C16 SCN4A ISG20 LRRC25 CREB3L2 SYTL1 PTPN22 PPP2R5B DENND1B C1orf94 YPEL5 ZNF233 ZMAT3 BTG2 CCT6B WARS1 H2BC18 RIPK2 TLCD2 CASTOR1 DLK2 SOHLH1 FYB2 NBEAL1 FILIP1 H2AC11 CSGALNACT2 SHISA3 GADD45A KMT5A GKAP1 ZNF750 DORIP1 HID1 NUTM2F SLC1A4 TAL1 H2BC17 SLC22A11 ARAP2 NAP1L5 NTRK2 COPZ2 PRR5L TMEM232 ZNF44 MOCOS ABCA9 TRIM4 VAV1 RNF148 CDC42EP1 CXCR2 CXCL5 ZNF571 NEK10 ZCCHC8 AXDND1 SHC2 SV2B FOXE1 CD8B SLC15A1 SERP1 EDA2R H2AC7 KLHL33 PRDM1 PSPH LARP6 IRAG2 IP6K3 CRYBB2 PTGFR MLXIPL DNMT3L RUNX2 UROC1 SLC35B1 ANKRD1 ZMAT1 SDCCAG8 TMEM198 EPHB1 NKX2-4 BCL3 TACC1 WIPI1 PLK2 POPDC2 NUAK2 FICD POU6F2 PRKAB2 NDRG1 CCDC148 TYW5 NGFR KRT17 CSRNP1 PPP1R15A USP43 H2AC6 CCDC184 OLIG2 ACOT4 H2BC4 MFSD6 H1-0 CEBPD ARSG NUPR1 RNF133 MOSPD2 CEP85L OVOL1 NEDD4 LRRC43 MEF2B LACC1 CPEB3 C1QL2 CHIC2 SEC23B SLC30A8 ZFAND2A THBS1 EREG RASSF1 CPXM2 ATF5 GCNA H2BC7 EDEM2 TIGIT NFKBIL1 RGS16 PCBP3 TGDS SOHLH2 ZNF654 MVD ODAD4 PADI6 WNT10B TERF2IP ICA1L TGFA PMAIP1 LYST POC5 NFXL1 CLEC4A CLTRN SGIP1 PNPLA8 ZBTB7B CD8B2 LRIF1 MX1 C17orf107 CALCOCO2 H1-2 CTH ZEB2 FOSL2 EGF ARRDC4 UNC79 BAIAP2L2 RASEF BTBD19 HS3ST3A1 C1orf210 CHAC1 ATF3 OSBPL6 TMEM182 NFAT5 MZB1 CLGN COMP TMEM88 ZNF181 BIVM FCER2 LY6H CFAP206 TXNIP STC2 RAB33B ZNG1F MALRD1 PCK2 DNAJC12 CBX8 C5 ZFP3 SLC32A1 KLHL32 KLF18 H1-3 EDEM1 DNAAF9 DNAJB9 KCTD9 ZNF841 MEI1 SCRN3 EOMES MICAL2 HCK CH25H FIBIN WNT10A TMF1 SCML1 SLC16A7 DNAJB11 SYPL2 DQX1 SHE PPP1R13B GIN1 ARHGAP9 BORCS6 PADI1 H2AC25 UFL1 MXD1 RNF152 TRIM36 MYH15 SLCO4C1 CA10 TXNDC11 MDM2 LGI4 PLAAT4 GRHL3 CACNG3 DMTN NPM2 AKAP17A BCL6 HERPUD1 HSD17B7 PODNL1 C9orf85 RBMS3 ALAS2 BEX5 ADCY4 C1orf50 DUSP8 PDCD1 EBF3 LIN54 NCR1 ID4 PRSS3 NLRP12 RASSF6 C7orf57 FBXL20 THAP9 RUNDC3A CCDC169-SOHLH2 FBP1 PGR CRYL1 PRKAA2 ASB18 DCHS2 RASA4B CARS1 PPM1K SERPINB8 CEP295 ALOX15B ARHGEF2 AQP5 LHX4 IQUB OR2B6 SLC38A8 PTPRH FOXP3 SLC2A10 CTF1 CACNA2D3 STARD13 SLC35G2 NEFL H2BC6 MAGEL2 ADRA2A IL11 MYCBPAP CDK6 CPEB1 H2BC15 SLC26A9 CD70 KCNF1 TMEM271 KLK11 FAM167A DNAJC3 TES KCNE2 LMX1B ZNF699 AIPL1 TXLNB FUT1 SCRT1 SPAG1 LNPEP TRPM6 ORAI3 CCN1 ADGRG3 TNFRSF10C AKAP3 KCNT2 SDF2L1 IL23A BHLHA15 PARP3 H4C8 SLC4A5 KCNJ3 LRRC31 RWDD2A ALDH1L1 KLF6 PNMA8B TBC1D12 CCN2 CAPSL PIGP TMIE KLK10 SLC41A2 ELL2 PLXNA2 DDIT3 KLK12 TIMM23B SH2D3A MGAT2 CDC6 MYH6 IQCF6 CRELD1 ITGA5 OR4D1 CLIC6 CCDC174 ANKRD34B DPF1 TNNC1 FAS SNX31 SCN3B CNTNAP1 APH1B CALCB FOXJ1 ERFE TTLL11 SLC22A15 NXPH1 PLEK2 ACSS2 THBS2 H3C13 TAT SNAP91 ZFAND3 TMEM154 GADD45G PPP1R36 AARS1 LRRC37A3 MIA2 GABRG2 PHF19 SLFN5 JHY SLC6A9 FGF9 BACH2 RS1 RIOK3 CCDC141 DRAM1 CFAP418 IZUMO1 PZP SSBP2 ERO1B FOXO6 PLEKHH3 MB XDH PIK3R6 IGFBP3 COG3 LMBRD2 INHBC CCNO CREB5 GALNT9 SLC35F4 SPMIP9 EAF2 PCDH11X C4orf33 ARHGAP40 GOLGB1 CFTR NFATC4 PRND SYCP2L SMPD1 DNAI2 MIS12 C3 CES3 ZNF383 ADGRD1 FGF21 IL15 HRK MAL FAIM2 IRF5 MKX IL21R DERL3 SMIM14 TGFBR3L STARD5 RAD9B GPCPD1 CCDC163 GMPPB DKK4 TMEM196 MYMK TSGA10IP SOX21 MOGAT3 KDM6B UCP1 FBXO40 KLF9 GBX2 SPEF2 ANKRD31 IL20RB PCBP4 ZNF829 MANF CRELD2 SLC7A14 CDK5R2 SELENOK KCNA5 NOS1AP TRIQK CLCNKB SYT4 TTC39B MYADML2 HTR2C ENPP2 OPTN HMGCL FBLL1 ERICH6B ERP44 SEPSECS CYP4V2 SLC25A48 MID2 SORCS3 SEMA3E LRCH2 HSPB2 TFAP2C NXPH4 GAB3 AKNA CEMIP MTO1 ACKR4 NPPB ZNF780A PTGS2 GOT1 EMX1 FOXL2 CDKN2B MYPN ZNF451 STX1A WHAMM RGS3 TRAPPC6B IGSF11 KCNN4 PENK GOLT1A HSD17B3 ZNF467 CPEB2 PRMT8 LAMP3 TPH2 GAB2 FOSL1 CHMP4C DMRTA2 PLAAT5 CHRND HELT FAM13B TOMM20L THAP5 ALOX12B CDYL2 SNTB1 ETV7 SLCO2A1 PRR3 PHLDA1 THRB ZSCAN1 FOXD1 R3HDM2 INPP1 ADM2 H2AC13 CCR10 CD36 FAM227B ACTA2 CXCR6 ZC2HC1A TMPRSS3 FMO4 ALDH1L2 KRT15 NOTUM NFKB1 ZBTB21 BRPF3 DDR2 BNC1 H2BC21 SESN2 ACAD11 RDH12 RXFP1 EDEM3 SETD7 EIF2AK3 TNFRSF9 INHBE RGMB FCGR1A CHGB PDGFB RHOB NUDT19 TMPRSS4 BTG4 SFRP4 FGF11 PMM1 SGK3 TRIB3 STING1 PTK6 IGFL4 CCDC30 PCDH19 INSIG2 CEBPB IRAK4 SCAND3 SCNN1G GPA33 UFM1 ELAVL3 FA2H LYRM9 MTHFD2 JUN COXFA4L2 HYOU1 GLRA3 CCNB1IP1 BBC3 TNS2 PLCL1 TBC1D8B DOC2B NHSL1 GPR141 AGFG2 SH3GL2 KAT2B IQCH HOXB1 TTBK2 PHOSPHO1 GREB1L G0S2 SEL1L NPC1L1 DUSP15 NTNG1 TDRD9 TNRC18 CAMTA2 PRSS1 HSPA5 FOXI2 NPHS1 PRKG1 NAT16 ADPRM CCDC172 ILDR2 TSC22D3 LRRC9 NGF VLDLR SHOX HHAT TVP23C SOCS2 VAMP4 H3C10 SARS1 UTY ATXN1 SLC2A5 MAB21L4 MITF C2CD2L H2BC11 TMC3 GUCA1A NOL3 RWDD2B NRG1 CALCA FAM221A DNMBP ADAMTS15 ZNF641 ZNF516 MED30 ARRDC3 ZFAND1 NEXMIF SLITRK3 ATP2C2 LIF PKD2L1 SLC30A2 DNAH3 TMEM128 PDE1C NCOA7 BDNF GMPR SLC7A11 DEPTOR ZNF425 GALK2 SACK1E KCNT1 NFKB2 GABRA4 NCBP2L NUCB2 CD8A NCR3LG1 DPF3 RIPPLY3 PDE2A ITGA11 SOX14 CACNA2D4 SPATS1 DERL2 PPP3CC PRKG2 RAD21L1 DRC11L SYNJ1 WNT11 SLC10A7 UPP1 GDF15 VGF UBALD2 AMDHD1 BORCS8-MEF2B DEPP1 DHRS2 CAMK2N1 FAM107A MEF2D ZNF568 CLDN1 KRT7 MYL11 PURA PDGFC SNAI2 CD72 TAC1 ATP10B ARFGAP3 H3C4 H2AC15 ACADL HS3ST1 H3C6 GPR158 ULBP1 GBP1 SCG2 CACNB1 ZNF555 KLF2 SLC4A10 SHMT2 RAB39B TYW1B CCDC160 MROH5 PPP1R3C KLHDC7B TAF1D SLC30A10 PDE8A ITSN2 RFPL3 ZMYND12 GNA15 LOX ASIC2 ERMN KIFAP3 MFAP4 CCDC112 RHOU DLL1 WT1 BMP7 ZNF763 DNAJB2 DUSP26 PTPDC1 STARD4 WNT4 SPINK1 IL17C GPRASP1 OSR1 SENP7 KRCC1 KCNV1 SNPH P2RX1 DLC1 PID1 TRAF1 GABRG1 SMN2 SCRN1 DYNAP TMEM268 ISL2 CPM DYRK4 CCIN ZRSR2 EEF1A2 DSC1 ZMYM5 PRR16 KRT16 NHLH1 BLTP3A CCDC42 SPATA18 GATA4 PNMA2 JDP2 OTOF SLC43A1 H2BC26 IL1A SLC5A4 SCGB3A2 TMEM130 SERPINB4 TMEM39A ADAMTSL2 EPS15 INKA2 ANG ALPK2 CPLX3 LRP1B FXYD2 LONRF3 CDK2AP2 OSBP H2BC12 TP53INP1 TSPYL2 KLF5 PLPPR4 PLEKHF2

Column: 13287_2025_4314_MOESM3_ESM.xlsx-Venn_Diagrams-Unnamed_5
Genes (266): DGCR6 CYB561 CYP51A1 ADRA1A SAMD8 APOA2 BBS5 FGG KLK6 NEURL1 CHRM2 GOLT1B IDNK LTB WNT16 VDR GRM1 KRT8 GREP1 CCDC54 MOV10L1 BANK1 KIRREL2 SP6 MYLK3 ADRB3 SLC46A3 PLXDC1 ITPRIPL2 ACP7 CAV2 RHBDD1 KCNK10 CNTNAP5 RAD51AP2 C8G GDNF FOXA1 NCF2 ERAS PCDH17 XK ZNF70 PRDM13 DNAJC25 FAT4 BPIFB3 SELENOM CFHR4 SIAH2 NHLH2 IGF2 FHIP2B INS-IGF2 ABCC12 H4C12 ECRG4 DLX4 AMELY PLVAP FOXN4 SLC30A7 EXOC3L4 KLHDC1 KRT80 FMO2 SYP PHF11 EMC9 NPR3 SDR42E1 EPHB3 LRRD1 FAM241A RBM24 CST9 GLIS3 RASD1 HRC OXCT2 FRMPD2 SPMIP10 PRLR ZNF391 TREML2 SEMA3D FGR PIERCE2 PDIA4 RSPH1 CGGBP1 XG ACE2 TJP3 PDIA2 ANXA8 PPP1R2 CHRM4 CYP4B1 CD33 IQCM ZNF648 EML6 MSX2 GRPEL2 ELOVL7 ZNF536 SLC22A31 PLK3 FAM153A AGPAT3 PLEKHA2 BBX MINDY3 CRPPA GOLGA6C GUCY1A2 WDR72 HSPA13 MYOM3 ENDOU ANKRD18A ZBTB10 MCAM MICU3 HRG HSD17B8 RGPD8 EFHB CFAP184 PODN UBL4B C5orf46 C14orf39 MUC1 KREMEN2 RIPK4 CCDC50 H1-4 JUNB SGMS2 HOXB2 ICAM5 NOL4 KLHL6 DOK7 THNSL2 UTS2R KCNJ2 TRPC6 H3C14 ERVW-1 RAB33A OPRK1 ONECUT1 ARL5B SOWAHA MGAM NKAIN4 OTOGL PDE10A EFCC1 SULT1C2 RNF170 TMEM87B CD200R1 NR0B2 RASGRF2 SLC7A7 SMTNL1 TMPRSS2 HAPLN2 SRGAP2B CDH11 CNGB1 ANKRD36B HHIP ANKRD13A AMN1 MYL3 TRMT10A DLL4 PRR18 RIPK3 KIAA0825 PKHD1 LCN12 RSPH3 RHBDL1 TMEM59L COQ10B HAS1 FBXO4 SLC25A45 SLC16A14 PAX6 NPY1R BMI1 GOLGA6D OR14A16 MISP ASCL2 NKX3-2 EXOC3L2 EHHADH CCDC192 AGMO OR1F1 FOXC1 GP2 NUDT6 CD53 VSTM2A HSPB7 PRODH NKD1 PRNP TCP11X2 GOLGA8N CTXN2 DNAH10 HINT3 SOWAHB DNAJC6 C2orf78 FGF2 SERPINA3 TMEM62 SLC14A2 FGD5 DNAI7 CD300E SC5D KCNC2 CALHM3 CPLANE2 ZNF503 C4B FOXE3 PNCK CALCR PPY LOXL4 IL10RA C5orf47 TBL1Y PJVK SULT4A1 ALDH1A3 NXF2B RUFY4 UPK3A AFG1L CDX2 MIOX TMPRSS11E C19orf81 CD163 GHR RUSF1 NEUROG2 SUSD6 TEC TMEM41B CPNE5 DNAJC27
